Paper: PMC6355826
Source: Rummagene, which extracts columns of genes from supplementary tables. Genes are given as human symbols even where the study used another organism, and not in the table's order.

Column: mmc1.docx-0-Protein_gene_name
Caption: Supplementary material
Genes (10): ACTB, HRNR, TUBA1C, HSD17B4, ACACA, MAT2A, MAT2B, COL17A1, PIGR, POTEE
